Paper: PMC8554276
Gene lists read by software from the paper's tables and supplementary files (Rummagene). Names were converted to human gene symbols, whatever the organism studied; row order is not kept.

Column: main.nxml--Items
Caption: superoxide dismutase 2 (SOD2), CAT, glutathione peroxidase 1 (GPX1), and β-actin were presented in **Table 1**  Sequences for real-time PCR primersNrf2Keap1HO-1NQO1SOD1SOD2CATGPX1β-actin
Genes (6): SOD2, SOD1, GPX1, HMOX1, NQO1, CAT
